Paper: PMC9647995
Gene lists read by software from the paper's tables and supplementary files (Rummagene). Names were converted to human gene symbols, whatever the organism studied; row order is not kept.

Column: 12885_2022_10264_MOESM9_ESM.xlsx-Supplementary_Table_1-Supplementary_Table_1_Detailed_genes_table
Caption: Univariate Cox analysis of the TCGA-BLCA cohort identified 246**1**  Additional file 9: Supplementary Table 1. Detailed genes table
Genes (199): BCL2, ITGA5, TLN2, DIAPH1, MYL12A, EGFR, COMP, CAPN2, VEGFC, BCAR1, VWF, VEGFB, LAMC1, VEGFD, COL5A2, GRB2, ITGA11, LAMC3, VAV1, ITGA7, ROCK2, ELK1, CHAD, PAK3, CAV2, SRC, PDGFRB, CAV1, COL1A2, ACTN3, RASGRF1, ITGB1, RAF1, BAD, RAC2, RAC1, BIRC2, FLNB, PIK3R2, ITGB7, MYLK, ITGB5, PIK3R3, COL5A1, ACTN1, PPP1R12A, HRAS, ITGB4, VTN, LAMA1, MYL12B, ITGB3, COL11A1, PARVB, MAPK10, COL3A1, SHC1, LAMB2, LAMB1, COL4A2, VAV3, PARVA, ACTN2, PRKCB, PARVG, COL6A3, AKT2, SHC2, PGF, BIRC3, MYL11, ROCK1, CTNNB1, PAK1, PIK3R5, LAMC2, COL4A1, ARHGAP5, MYL5, AKT1, PTK2, KDR, PIK3CD, COL6A1, JUN, RHOA, VASP, BRAF, VEGFA, TNR, SOS1, VAV2, COL6A2, PAK4, MET, PAK2, ITGB8, FLNC, COL4A6, PIK3CB, LAMA2, PPP1CA, CRK, LAMA5, CCND2, MAPK8, FLNA, FLT1, FYN, RELN, HGF, COL5A3, ITGA3, FLT4, PXN, PDGFC, VCL, TNXB, PPP1CC, PTEN, ITGA8, MYL7, PDGFA, IBSP, IGF1R, ITGA2B, THBS1, THBS3, PPP1CB, PIK3CA, LAMA4, CRKL, ILK, MAPK1, COL4A4, SHC4, XIAP, EGF, ITGAV, PAK6, CAV3, COL6A6, SOS2, LAMA3, MYL10, ITGA9, COL11A2, ERBB2, MYLK3, RAPGEF1, ITGA10, CCND3, MYLK2, FN1, SPP1, MAP2K1, TLN1, THBS2, ZYX, LAMB3, ARHGAP35, THBS4, CCND1, ITGA6, GSK3B, MYL9, PDGFRA, ITGB6, PDGFD, AKT3, ACTG1, RAP1B, IGF1, ITGA1, MYL2, DOCK1, PDPK1, MAPK3, PIP5K1C, CDC42, LAMB4, TNN, PRKCG, PIK3R1, PDGFB, COL1A1, RAP1A, ACTN4, PRKCA, SHC3, ITGA4, PAK5, ACTB, RAC3, COL2A1, PIK3CG, ITGA2, MAPK9, TNC

Column: 12885_2022_10264_MOESM9_ESM.xlsx-Supplementary_Table_1-Unnamed_1
Caption: Univariate Cox analysis of the TCGA-BLCA cohort identified 246**1**  Additional file 9: Supplementary Table 1. Detailed genes table
Genes (269): HSPB2, ILK, KRT7, FERMT2, EGR2, CACNA2D1, ETV7, HSPB6, F13A1, ANXA6, VAMP8, LDLR, FABP6, TMOD1, FBN1, SERPINF1, HOXB7, TIPE3, EDNRA, GEM, FHL1, SPON1, FGF10, CPE, SVIL, SLIT2, TPM1, UNC93B1, PDE5A, CLIC4, TMTC1, PNMA1, ZEB1, LHFPL6, RAC3, TBX1, COL6A2, FAM180A, CPED1, FLAD1, KCNN4, ACTC1, PNKP, DPYSL3, HSPG2, DSTN, MAP3K20, PSME2, KCNJ8, ACKR3, FGFR1, FXYD6, SGCB, NT5DC3, HSPB7, DTNA, TNFAIP2, OCIAD2, CAVIN2, CRYAB, PABPC1L, CNN1, CNTN1, NRP2, BOC, TNFRSF25, RASSF7, MAP1B, IRF5, CASP6, CLIP3, LYVE1, TGFB1I1, LPAR2, KDF1, CRNN, RSRP1, RBP1, SLC24A3, CES1, NXPH3, HSBP1L1, LRRC32, DDR2, MSRB3, SLC2A3, ARHGEF26, SP6, EFEMP1, FSTL1, SLC75A1, LYPD6B, CAVIN1, KCNE4, PDZRN3, NES, CRTAC1, MBOAT7, LGALS4, SVEP1, TUBB6, GATA3, ITGA5, CNKSR1, TSHZ3, DCN, DCHS1, PLPP2, STXBP2, KHDC4, BLOC1S3, PROS1, P4HB, REEP1, CCDC80, WWTR1, DPYSL2, SLC1A6, FILIP1L, JUN, GMNN, ITGB6, GHR, ABRACL, DES, ADAMTSL4, LSM7, WLS, OAS1, COL6A1, POLR2H, ATP8B2, FLNC, ISLR, P3H4, CDO1, BCHE, GAS6, EPHA3, CXADR, SFRP2, FBXO6, SERINC2, RHBG, MT1A, CAP2, DIXDC1, EMP1, OGN, SGCD, CCNL2, MXRA7, SRPX, PYGB, AGTR1, PCOLCE2, CRISPLD2, RBMS3, PCDH18, NIBAN1, ELN, ATOH8, C8orf88, VIM, FAM110A, THEM6, HOXB5, PPP1R35, ZNF692, MYH11, CSRP1, TGFB3, TMEM100, PCP4, STAP2, COL14A1, ATP2B4, NEGR1, ARHGEF25, CASQ2, FLNA, LSR, CYTL1, CCN2, LRIG1, TPPP3, RGS2, RBP7, PLA2G5, PDGFRA, TMC6, THBS1, ITGA7, PID1, PDGFD, PDLIM3, PALLD, SERPINE2, CPA3, SIRT7, THSD4, FBXL7, MYADM, JAM3, MFAP5, PRELP, PLA2G2F, NFIC, RCAN1, B3GNT3, TRAF4, WNT5B, EGR1, SYNPO2, CFL2, ACTG2, DTX4, CXCL12, FAM43A, DUSP2, HOXB6, CALD1, CAMSAP3, CLIC3, BAG2, LAMA2, CILP, HIP1R, TSPAN7, SMOC2, RPS6KA1, ADGRA2, TTLL7, CPXM2, GPIHBP1, MAP1A, TMC4, RAB23, AMOTL1, NCAM1, OSBPL10, NXPH4, EMP3, GRHL2, CSPG4, PRKG1, COL6A3, AHNAK, CHMP4C, ACTA2, TIMP2, GSN, PTGIS, MSX1, EPHA7, TUBA1A, RAD9A, GAS7, VCL, DNAJB4, AP1G2, NR2F6, AHNAK2, SPAG4, SPARCL1, MCAM, AEBP1, YDJC, INHBB

Column: 12885_2022_10264_MOESM9_ESM.xlsx-Supplementary_Table_1-Unnamed_2
Caption: Univariate Cox analysis of the TCGA-BLCA cohort identified 246**1**  Additional file 9: Supplementary Table 1. Detailed genes table
Genes (16): RAC3, FLNA, LAMA2, JUN, PDGFD, THBS1, FLNC, ITGA5, ITGA7, VCL, COL6A1, ITGB6, PDGFRA, COL6A3, COL6A2, ILK
